Paper: PMC10777590
Gene lists read by software from the paper's tables and supplementary files (Rummagene). Names were converted to human gene symbols, whatever the organism studied; row order is not kept.

Column: 12964_2023_Article_1408.nxml--Protein_marker
Caption: contains over 109 exosomes; thus in vivo detection of exosomes is highly sensitive [37, **2**]  Exosomal proteins with potential for cancer diagnosticsPanel of 17 exosomal proteinsa, TMEM256Del-1CA125GPC-1c-MetGKN-1L1CAMPanel of 6 exosomal proteinsbCAELG3BPPIGRTACSTD2CD151CD91AHSGCXCL7BATF2PD-L1Caveolin-1EGFR VIII
Genes (12): BATF2 MET TACSTD2 CD274 L1CAM GJA8 PIGR AHSG PPBP LRP1 MUC16 CD151
